Paper: PMC10296097
Gene lists read by software from the paper's tables and supplementary files (Rummagene). Names were converted to human gene symbols, whatever the organism studied; row order is not kept.

Column: cancers-15-03158.pdf-2-Gene
Genes (10): HDAC1, APP, CTNNB1, PINK1, UBC, DAB1, CSNK2A1, TRIM28, RBBP4, TP53
